Paper: PMC12777324
Source: Rummagene, which extracts columns of genes from supplementary tables. Genes are given as human symbols even where the study used another organism, and not in the table's order.

Column: 12967_2025_7520_MOESM1_ESM.docx-0-CD4_T
Genes (44): ABCB4, ANK3, ANKRD55, AQP9, CCL3, CCL3L1, CD200, CD28, CD40LG, CMTM8, COL19A1, COXFA4L3, CRIP2, CXCL2, CXCL3, CXCL8, EREG, FAAH2, FAM153A, G0S2, ICAM1, ICOS, IER3, IL1A, IL1B, IL1RN, IL2RA, INPP4B, ITM2C, KCNH8, MAL, MARCKS, MFSD2A, MZB1, NLRP3, PTX3, SCN3A, TNFAIP6, TNFRSF4, TRAT1, TSHZ2, TSPAN13, TSPAN18, ZC3H12C

Column: 12967_2025_7520_MOESM1_ESM.docx-0-CD8_T
Genes (43): APOBEC3A, CAVIN2, CCL2, CCR1, CD8A, CD8B, CMPK2, CRTAM, EPHB2, FCGR1A, GNG11, GP9, GPR171, GZMK, IFIT1, IFIT2, IFIT3, IFITM3, IL1RN, KLRG1, LAG3, LRRN3, MX1, NELL2, NRCAM, NSG1, NT5E, OAS3, OSBPL10, PPBP, PRLR, PTPRK, RSAD2, RUNX2, SERPING1, SHISA8, SIGLEC1, SLC4A10, SOX5, THEMIS, TMEM40, TNFSF13B, TREML1

Column: 12967_2025_7520_MOESM1_ESM.docx-0-GDT
Genes (39): A2M, AQP9, CACNA2D2, CADM1, CAVIN2, CMTM2, CXCL1, CXCR2, CYP4F3, DERL3, DUSP2, FCGR3B, FFAR2, GNG11, GP9, GZMK, IL12RB2, IL18RAP, KCNJ15, KLRC1, KLRG1, LAG3, LRG1, MGAM, MME, MMP25, MMP9, POU2AF1, PPBP, PROK2, PZP, S100P, SDC2, STEAP4, TMEM40, TNFAIP6, TNFRSF10C, TREML1, TXNDC5

Column: 12967_2025_7520_MOESM1_ESM.docx-0-MAIT
Genes (32): ADAM12, C1QA, C1orf141, CASP5, CDKN1C, CKB, CLEC4F, DERL3, FCER2, FCRL1, GFPT2, HES4, IL23R, KNDC1, L1TD1, LYPD2, ME1, MED12L, MPPED2, MS4A4A, NIBAN3, NTN4, PAX5, POU2AF1, PPP1R17, PTPN13, ROR2, SCART1, SLC4A10, SPRED1, TXNDC5, VMO1

Column: 12967_2025_7520_MOESM1_ESM.docx-0-MAIT_1
Genes (34): ADAM12, BHLHE41, C1QA, C1orf141, CASP5, CDKN1C, CKB, CLEC4F, CMTM5, COL4A3, CTTN, GFPT2, HES4, IL23R, KLK1, KNDC1, L1TD1, LYPD2, ME1, MED12L, MPPED2, MS4A4A, NTN4, PDZK1IP1, POU2AF1, PPP1R17, PTPN13, ROR2, SCART1, SLC4A10, SPRED1, TUBB1, VMO1, ZBTB32

Column: 12967_2025_7520_MOESM1_ESM.docx-0-Cycle_T
Genes (48): BIRC5, CCNB2, CDC20, CDC45, CKAP2L, CLEC10A, CMTM5, CPVL, CSF1R, CTTN, CYP2S1, DLGAP5, EMP1, FPR3, H3C2, H3C8, JCHAIN, KIF18B, LGALS2, MARCO, MERTK, MKI67, MYBL2, NID1, PBK, PCLAF, PDK4, PDZK1IP1, PID1, PIMREG, PKMYT1, RNASE1, SASH1, SDSL, SH3PXD2B, SPC25, TK1, TMEM51, TNFRSF13B, TNFRSF17, TOP2A, TPPP3, TROAP, TUBB1, TYMS, UBE2C, VSIG4, ZDHHC1

Column: 12967_2025_7520_MOESM1_ESM.docx-0-Cycle_T_1
Genes (49): BIRC5, CCNB2, CD22, CDC20, CDC45, CKAP2L, CLEC10A, CPVL, CSF1R, CYP2S1, DLGAP5, EMP1, FAM111B, FPR3, H3C2, H3C8, JCHAIN, KIF18B, KLHL14, LGALS2, MARCO, MERTK, MKI67, MYBL2, NID1, PBK, PCDH9, PCLAF, PDK4, PID1, PIMREG, PKMYT1, RNASE1, SASH1, SDSL, SH3PXD2B, SPC25, TCL1A, TK1, TMEM51, TNFRSF13B, TNFRSF17, TOP2A, TPPP3, TROAP, TYMS, UBE2C, VSIG4, ZDHHC1

Column: 12967_2025_7520_MOESM1_ESM.docx-0-NK
Genes (49): ABCA13, AIM2, AKR1C3, ARK2C, AZU1, BNC2, BPI, BTNL9, CAMP, CD160, CEACAM6, CEACAM8, CHI3L1, CLEC1B, COL4A4, COLGALT2, CRISP3, CTSG, DEFA3, DEFA4, EFNA5, ELANE, GP1BB, HS3ST5, IGFBP7, ITGB3, KIR2DL1, KLRF1, LCN2, LINGO2, LTF, LY6G6F, MLC1, MMP8, MYOM2, NCAM1, NCR1, NMUR1, OLFM4, PDGFD, PF4, PGLYRP1, PTCRA, PTGDS, SGCD, SH2D1B, SSPN, STOX2, TNFRSF13B

Column: 12967_2025_7520_MOESM1_ESM.docx-0-Mono_1
Genes (44): AKAP12, ALDH1A1, ASGR1, ASGR2, CA8, CACNG6, CACNG8, CCR3, CD163, CLC, CLEC1B, CPA3, CYP1B1, ENPP3, FCER1A, FXYD6, GASK1B, GATA2, GCSAML, GP1BB, HBEGF, HDC, HRH4, ITGB3, ITM2C, LY6G6F, MGST1, MS4A2, MTARC1, MZB1, PF4, PTCRA, PTGER3, QPCT, RBP7, S1PR3, SGMS2, THSD7A, TMEM144, TMEM150B, TRPM6, VCAN, WLS, ZNF503

Column: 12967_2025_7520_MOESM1_ESM.docx-1-CD4_T1
Genes (27): ADTRP, AFF3, ANKRD55, CCL3L1, CD74, CNR2, EDAR, EPB41L4A, FABP5, FAM184A, FHIT, FRMPD3, IGFBP4, KIR2DL4, LYAR, PAWR, PDE7B, PLCL1, PPP1R9A, PTK2, SGCD, SLC22A23, SOX4, TNFRSF10D, TPRG1, TSHZ2, UBE2E2

Column: 12967_2025_7520_MOESM1_ESM.docx-1-CD4_T2
Genes (30): ADAM12, ANKRD55, BEX3, CD4, CD40LG, CITED4, CNR2, COLQ, CRIP2, DAB2, EPHB6, EPHX2, FBLN5, IGFBP4, KIR2DL4, LGALS9B, LTB, MAL, P2RY14, PAWR, PPP1R9A, PTGDS, RAMP1, SCART1, SLC35F1, SPINT2, SUSD3, TCEA3, TSHZ2, TSPAN15

Column: 12967_2025_7520_MOESM1_ESM.docx-1-CD4_T3
Genes (35): ADAM19, ARHGEF28, ATP8B4, B3GAT1, CAPG, CCR6, CD82, CD84, CIMAP2, CMC1, CRIP2, CRTAM, EEPD1, FBXL8, FUT7, GAB1, GPR183, HLA-DQA1, IL2RA, KLRC1, KLRC3, LMNA, MB21D2, MCF2L2, NPDC1, PACSIN1, PI16, PPM1L, PTPN13, RGS1, SPTSSB, ST8SIA1, TNFRSF4, TSPAN18, ZC3H12D

Column: 12967_2025_7520_MOESM1_ESM.docx-1-CD4_T4
Genes (30): ATP8B4, CATSPER1, CCR2, CHST2, CTLA4, CXCR6, DUSP4, F5, FANK1, FOXP3, FXYD2, GAB1, HACD1, ICA1, ID3, IL2RA, IL4I1, KLRC1, NCF4, PACSIN1, PRSS57, RBMS3, ROR2, RTKN2, SH2D1B, SPTSSB, STAM, SYK, TAFA2, ZC2HC1A

Column: 12967_2025_7520_MOESM1_ESM.docx-1-CD8_T1
Genes (32): ADAM28, AIF1, CA6, CADM1, CD248, CD8A, CD8B, CLEC11A, DSEL, DUSP2, GLIS3, HLA-DMA, HLA-DRB5, IL12RB2, KLRC2, LDB2, LILRB1, LRMDA, LRRN3, MMP28, NELL2, NRCAM, NT5E, PADI4, PDGFD, PTPRK, REG4, ROBO1, SETBP1, SNTG2, ST6GALNAC3, TNFRSF11A

Column: 12967_2025_7520_MOESM1_ESM.docx-1-CD8_T2
Genes (30): ADAM28, ASCL2, BANK1, BLK, BNC2, CACNA2D2, CD8A, CES1, FCER1G, GZMH, HLA-DQA1, HLA-DQA2, IFNG, IGFBP7, IL12RB2, JAKMIP1, KIF19, L3MBTL4, LDB2, LILRB1, LRMDA, LTK, MED12L, OASL, PROK2, SLC4A10, TM4SF19, TNFRSF11A, ZMAT4, ZNF683

Column: 12967_2025_7520_MOESM1_ESM.docx-1-CD8_T2_1
Genes (28): ASCL2, B3GNT7, CACNA2D2, CCNJL, CD8A, CES1, CXCR3, EFNA5, GZMH, GZMK, HLA-DQA1, HLA-DQA2, HLA-DQB1, HLA-DRA, IFNG, JAKMIP1, KIF19, LILRB1, MYO6, OASL, PROK2, TM4SF19, TMCC3, XCL1, XCL2, YBX3, ZMAT4, ZNF683

Column: 12967_2025_7520_MOESM1_ESM.docx-1-CD8_T3
Genes (31): AKR1C3, ARK2C, ASCL2, B3GNT7, CCL4L2, CCL5, CCNJL, CD38, CES1, CST7, FCGR3A, FGFBP2, GNLY, GZMB, GZMH, IL23R, KLRC2, KLRC3, LAG3, LINGO2, ME1, MYOM2, NKG7, PLAAT3, PTMS, RORC, TYROBP, XCL1, XCL2, ZMAT4, ZNF683
